Paper: PMC10043291 (part 4 of 4)
Source: Rummagene, which extracts columns of genes from supplementary tables. Genes are given as human symbols even where the study used another organism, and not in the table's order.

Column: 41467_2023_37286_MOESM5_ESM.xlsx-GOBP_HFonly_Fch_1_25-Unnamed_151
Caption: differentially expressed (DE) between day and night in all groups (Fig. 3a, Supplementary Data **2**)  Supplementary Data 2
Genes (16): CLEC4A MLKL TENT4A RALGAPA2 NFIX PIM1 CHDH POLB CYCS ARID1A RIPOR1 VAMP1 TOMM40 EEF2K RGN NCOA6

Column: 41467_2023_37286_MOESM5_ESM.xlsx-GOBP_HFonly_Fch_1_25-Unnamed_152
Caption: differentially expressed (DE) between day and night in all groups (Fig. 3a, Supplementary Data **2**)  Supplementary Data 2
Genes (16): NDUFAF4 TREML4 FOXK1 CSF2RB RUFY3 SNX27 RFX5 DMGDH NDST1 CAPN1 ARRB2 CALCOCO1 C2CD2L FAM13A CYB5R1 CCND1

Column: 41467_2023_37286_MOESM5_ESM.xlsx-GOBP_HFonly_Fch_1_25-Unnamed_153
Caption: differentially expressed (DE) between day and night in all groups (Fig. 3a, Supplementary Data **2**)  Supplementary Data 2
Genes (16): TRAFD1 MAPK15 MTA3 ANPEP IGFBP7 MMP19 RIPOR1 IRF2 IGFBP4 HDAC4 EIF2AK1 PYGL HIKESHI SYAP1 PET100 SIPA1L2

Column: 41467_2023_37286_MOESM5_ESM.xlsx-GOBP_HFonly_Fch_1_25-Unnamed_154
Caption: differentially expressed (DE) between day and night in all groups (Fig. 3a, Supplementary Data **2**)  Supplementary Data 2
Genes (15): SNX27 EPM2AIP1 CTIF EPHA1 SIRT7 RBL2 TMEM70 TRAP1 PBLD SLC25A12 CREB3L3 SLC7A2 NPR2 SRSF2 CPEB2

Column: 41467_2023_37286_MOESM5_ESM.xlsx-GOBP_HFonly_Fch_1_25-Unnamed_155
Caption: differentially expressed (DE) between day and night in all groups (Fig. 3a, Supplementary Data **2**)  Supplementary Data 2
Genes (15): CKS2 RNH1 ACO1 SCARB1 GAB1 PHF1 HIKESHI THEMIS2 LTBR MAML2 VTI1A LIPT1 EIF4EBP2 LYZ OCLN

Column: 41467_2023_37286_MOESM5_ESM.xlsx-GOBP_HFonly_Fch_1_25-Unnamed_156
Caption: differentially expressed (DE) between day and night in all groups (Fig. 3a, Supplementary Data **2**)  Supplementary Data 2
Genes (15): ZNF335 BIN2 CPEB4 RFXANK VTI1B TMEM106A TUT7 TMTC2 NCSTN DCAF6 SRSF2 KANK2 FH RGL1 DAZAP2

Column: 41467_2023_37286_MOESM5_ESM.xlsx-GOBP_HFonly_Fch_1_25-Unnamed_157
Caption: differentially expressed (DE) between day and night in all groups (Fig. 3a, Supplementary Data **2**)  Supplementary Data 2
Genes (15): SETD1A ST13 CECR2 LTBR IGFBP1 PLBD2 HLF CLIC4 CLEC7A VTI1A GPRC5C GATM ATOH8 GAREM1 SSR1

Column: 41467_2023_37286_MOESM5_ESM.xlsx-GOBP_HFonly_Fch_1_25-Unnamed_158
Caption: differentially expressed (DE) between day and night in all groups (Fig. 3a, Supplementary Data **2**)  Supplementary Data 2
Genes (15): SPRED2 CAMTA2 VTI1B TMEM106A ABCA2 ZCCHC8 ABCG2 PLD3 RAD52 ZNF609 LDOC1 EIF2S1 PEX1 LRCH1 SLC12A2

Column: 41467_2023_37286_MOESM5_ESM.xlsx-GOBP_HFonly_Fch_1_25-Unnamed_159
Caption: differentially expressed (DE) between day and night in all groups (Fig. 3a, Supplementary Data **2**)  Supplementary Data 2
Genes (15): SLC9A6 MYO18A ATF6 MARS1 BTG1 LRP10 ATL2 EIF6 PEX6 RASGRP3 SORBS3 ZNF76 PATL1 GAREM1 SSR1

Column: 41467_2023_37286_MOESM5_ESM.xlsx-GOBP_HFonly_Fch_1_25-Unnamed_160
Caption: differentially expressed (DE) between day and night in all groups (Fig. 3a, Supplementary Data **2**)  Supplementary Data 2
Genes (13): IFNAR1 FLT4 PEX1 MORF4L2 TMCO1 WIPF3 PHACTR4 PTBP2 PGK1 ZNF496 PLIN5 SEC62 SPRED2

Column: 41467_2023_37286_MOESM5_ESM.xlsx-GOBP_HFonly_Fch_1_25-Unnamed_161
Caption: differentially expressed (DE) between day and night in all groups (Fig. 3a, Supplementary Data **2**)  Supplementary Data 2
Genes (12): SWI5 SORBS3 DAZAP1 MGA PLEKHM1 CSE1L WIPF2 SEMA6A PEX6 PDHA1 ABCC9 APH1A

Column: 41467_2023_37286_MOESM5_ESM.xlsx-GOBP_HFonly_Fch_1_25-Unnamed_162
Caption: differentially expressed (DE) between day and night in all groups (Fig. 3a, Supplementary Data **2**)  Supplementary Data 2
Genes (12): EZH1 HEG1 SLC7A8 FLT4 ZC3H15 SLC25A12 CD180 ATXN1L SEC62 HEATR3 SUCLA2 LRRC8C

Column: 41467_2023_37286_MOESM5_ESM.xlsx-GOBP_HFonly_Fch_1_25-Unnamed_163
Caption: differentially expressed (DE) between day and night in all groups (Fig. 3a, Supplementary Data **2**)  Supplementary Data 2
Genes (12): AKIRIN1 PGD ELK4 CSE1L TNPO3 SEMA6A TRIM37 DEPTOR MCM4 TLCD2 GRAMD1A ADGRF5

Column: 41467_2023_37286_MOESM5_ESM.xlsx-GOBP_HFonly_Fch_1_25-Unnamed_164
Caption: differentially expressed (DE) between day and night in all groups (Fig. 3a, Supplementary Data **2**)  Supplementary Data 2
Genes (11): POGZ MDH1 BTLA NIPSNAP2 HEG1 HEATR3 TXNDC15 NRG4 NFIX RANBP6 CCT2

Column: 41467_2023_37286_MOESM5_ESM.xlsx-GOBP_HFonly_Fch_1_25-Unnamed_165
Caption: differentially expressed (DE) between day and night in all groups (Fig. 3a, Supplementary Data **2**)  Supplementary Data 2
Genes (11): TMEM131L SUCLG1 TAMALIN PTGES3 TNPO3 MEX3C GIT1 DEPTOR IL2RG RFX5 NCLN

Column: 41467_2023_37286_MOESM5_ESM.xlsx-GOBP_HFonly_Fch_1_25-Unnamed_166
Caption: differentially expressed (DE) between day and night in all groups (Fig. 3a, Supplementary Data **2**)  Supplementary Data 2
Genes (11): TOP1 SUCLG2 NRG4 RANBP6 POLA2 DOCK5 WDR33 DNAAF5 CD300LD MTA3 NAF1

Column: 41467_2023_37286_MOESM5_ESM.xlsx-GOBP_HFonly_Fch_1_25-Unnamed_167
Caption: differentially expressed (DE) between day and night in all groups (Fig. 3a, Supplementary Data **2**)  Supplementary Data 2
Genes (10): FAM20C SRRM1 SIRT7 IDH3G PTBP1 TCF7L1 DNAJB1 NSMAF TAMALIN CLCN3

Column: 41467_2023_37286_MOESM5_ESM.xlsx-GOBP_HFonly_Fch_1_25-Unnamed_168
Caption: differentially expressed (DE) between day and night in all groups (Fig. 3a, Supplementary Data **2**)  Supplementary Data 2
Genes (10): MAML2 WDR33 XPO7 IVNS1ABP SUOX ANKS4B PLXNB2 CCT8 SLC9A9 SMAP2

Column: 41467_2023_37286_MOESM5_ESM.xlsx-GOBP_HFonly_Fch_1_25-Unnamed_169
Caption: differentially expressed (DE) between day and night in all groups (Fig. 3a, Supplementary Data **2**)  Supplementary Data 2
Genes (10): CCT5 CTDSP1 SRRM1 CRNKL1 SLC9A8 DNAJB11 RFXANK FARP1 AASDHPPT ARL4A

Column: 41467_2023_37286_MOESM5_ESM.xlsx-GOBP_HFonly_Fch_1_25-Unnamed_170
Caption: differentially expressed (DE) between day and night in all groups (Fig. 3a, Supplementary Data **2**)  Supplementary Data 2
Genes (9): APOL3 CLMN XPO7 CCT7 CNPPD1 SLC30A4 BHMT2 BRIX1 HLF

Column: 41467_2023_37286_MOESM5_ESM.xlsx-GOBP_HFonly_Fch_1_25-Unnamed_171
Caption: differentially expressed (DE) between day and night in all groups (Fig. 3a, Supplementary Data **2**)  Supplementary Data 2
Genes (9): ARL4A POMP SORT1 MRI1 CAMTA2 CCT6A CTDSP2 SLC41A1 RAD1

Column: 41467_2023_37286_MOESM5_ESM.xlsx-GOBP_HFonly_Fch_1_25-Unnamed_172
Caption: differentially expressed (DE) between day and night in all groups (Fig. 3a, Supplementary Data **2**)  Supplementary Data 2
Genes (9): TAP1 NGEF RPS4X ZNF76 KHDRBS3 CLMN PEAK1 CTPS1 ATP13A1

Column: 41467_2023_37286_MOESM5_ESM.xlsx-GOBP_HFonly_Fch_1_25-Unnamed_173
Caption: differentially expressed (DE) between day and night in all groups (Fig. 3a, Supplementary Data **2**)  Supplementary Data 2
Genes (9): LPGAT1 ZNF496 MYORG GATB RABEP1 TUBB WEE1 SLC25A37 NHERF2

Column: 41467_2023_37286_MOESM5_ESM.xlsx-GOBP_HFonly_Fch_1_25-Unnamed_174
Caption: differentially expressed (DE) between day and night in all groups (Fig. 3a, Supplementary Data **2**)  Supplementary Data 2
Genes (8): EIPR1 MAST3 MAU2 DAZAP1 ATP13A3 LIMD1 PPA1 CD276

Column: 41467_2023_37286_MOESM5_ESM.xlsx-GOBP_HFonly_Fch_1_25-Unnamed_175
Caption: differentially expressed (DE) between day and night in all groups (Fig. 3a, Supplementary Data **2**)  Supplementary Data 2
Genes (7): ARL8A SOS2 KRT18 NDST2 TNFAIP1 CLK4 RMDN3

Column: 41467_2023_37286_MOESM5_ESM.xlsx-GOBP_HFonly_Fch_1_25-Unnamed_176
Caption: differentially expressed (DE) between day and night in all groups (Fig. 3a, Supplementary Data **2**)  Supplementary Data 2
Genes (6): CTIF ARHGEF3 STK38L ATG9A NOP10 YKT6

Column: 41467_2023_37286_MOESM5_ESM.xlsx-GOBP_HFonly_Fch_1_25-Unnamed_177
Caption: differentially expressed (DE) between day and night in all groups (Fig. 3a, Supplementary Data **2**)  Supplementary Data 2
Genes (6): TXNDC11 IDNK BLOC1S5 KBTBD7 NUMB EHMT2

Column: 41467_2023_37286_MOESM5_ESM.xlsx-GOBP_HFonly_Fch_1_25-Unnamed_178
Caption: differentially expressed (DE) between day and night in all groups (Fig. 3a, Supplementary Data **2**)  Supplementary Data 2
Genes (6): UGT2B4 FASTK SLC20A1 GORASP2 TMX2 DENND10

Column: 41467_2023_37286_MOESM5_ESM.xlsx-GOBP_HFNonly_Fch_1_25-Unnamed_9
Caption: differentially expressed (DE) between day and night in all groups (Fig. 3a, Supplementary Data **2**)  Supplementary Data 2
Genes (5): APP CD36 SREBF1 FOXO3 PRKAA1

Column: 41467_2023_37286_MOESM5_ESM.xlsx-GOBP_HFNonly_Fch_1_25-Unnamed_10
Caption: differentially expressed (DE) between day and night in all groups (Fig. 3a, Supplementary Data **2**)  Supplementary Data 2
Genes (11): FOXO3 IMPACT PRKAA1 CD36 LPIN2 LCN2 SREBF1 NFE2L1 SREBF2 SRF POR

Column: 41467_2023_37286_MOESM5_ESM.xlsx-GOBP_HFNonly_Fch_1_25-Unnamed_11
Caption: differentially expressed (DE) between day and night in all groups (Fig. 3a, Supplementary Data **2**)  Supplementary Data 2
Genes (15): CAPN2 MDM2 NPAS2 SPTLC2 AKR1C3 NFE2L1 CD36 FOXO3 MGLL AVPR1A SREBF2 APP APPL1 SREBF1 IMPACT

Column: 41467_2023_37286_MOESM5_ESM.xlsx-GOBP_HFNonly_Fch_1_25-Unnamed_12
Caption: differentially expressed (DE) between day and night in all groups (Fig. 3a, Supplementary Data **2**)  Supplementary Data 2
Genes (12): CD36 AVPR1A DAP FBXO22 IL4R FOXO3 SERINC3 IMPACT SREBF2 POR LPIN2 IL18

Column: 41467_2023_37286_MOESM5_ESM.xlsx-GOBP_HFNonly_Fch_1_25-Unnamed_13
Caption: differentially expressed (DE) between day and night in all groups (Fig. 3a, Supplementary Data **2**)  Supplementary Data 2
Genes (15): APP APPL1 NPNT PRKAA1 SRF CD36 CAPN2 IL18 SREBF1 MDM2 SRSF6 NFE2L1 NAPEPLD POR AKR1C3

Column: 41467_2023_37286_MOESM5_ESM.xlsx-GOBP_HFNonly_Fch_1_25-Unnamed_14
Caption: differentially expressed (DE) between day and night in all groups (Fig. 3a, Supplementary Data **2**)  Supplementary Data 2
Genes (15): PHIP LCN2 NPAS2 FUS SNX3 LRP5 APPL1 PRKAA1 SREBF2 SREBF1 AVPR1A AKR1C3 ACTN4 APP FOXO3

Column: 41467_2023_37286_MOESM5_ESM.xlsx-GOBP_HFNonly_Fch_1_25-Unnamed_15
Caption: differentially expressed (DE) between day and night in all groups (Fig. 3a, Supplementary Data **2**)  Supplementary Data 2
Genes (15): CAPN2 FOXO3 IMPACT NUP205 POR JAG1 TP53INP2 SRF SFPQ NFE2L1 IL18 SREBF1 AVPR1A SRSF6 LARP1

Column: 41467_2023_37286_MOESM5_ESM.xlsx-GOBP_HFNonly_Fch_1_25-Unnamed_16
Caption: differentially expressed (DE) between day and night in all groups (Fig. 3a, Supplementary Data **2**)  Supplementary Data 2
Genes (14): SREBF2 MDM2 ENPP4 AVPR1A AGPAT2 POR IMPACT SLC2A1 CCR5 ACTN4 THOC5 LPIN2 NPAS2 TOB1

Column: 41467_2023_37286_MOESM5_ESM.xlsx-GOBP_HFNonly_Fch_1_25-Unnamed_17
Caption: differentially expressed (DE) between day and night in all groups (Fig. 3a, Supplementary Data **2**)  Supplementary Data 2
Genes (16): CASTOR2 CXCL2 ANXA5 MDM2 SNX3 MRTFB POR FUS GNPAT LPIN2 AKR1C3 ADH4 LCN2 NPNT FUT8 U2AF2

Column: 41467_2023_37286_MOESM5_ESM.xlsx-GOBP_HFNonly_Fch_1_25-Unnamed_18
Caption: differentially expressed (DE) between day and night in all groups (Fig. 3a, Supplementary Data **2**)  Supplementary Data 2
Genes (15): CRAT GNPAT IER5 SLC2A1 LCN2 LARP1 LPIN2 CD36 TAB2 IMPACT SREBF1 MDM2 FBXO22 S1PR1 AKR1C3

Column: 41467_2023_37286_MOESM5_ESM.xlsx-GOBP_HFNonly_Fch_1_25-Unnamed_19
Caption: differentially expressed (DE) between day and night in all groups (Fig. 3a, Supplementary Data **2**)  Supplementary Data 2
Genes (17): ATF6B SREBF2 SAMTOR FBXO22 ATP6V0A2 SLC1A2 MGLL AKR1C3 IL18 CASTOR2 FOXO3 GNPAT SLC2A1 CAPN2 SERINC3 LRP5 ADAM17

Column: 41467_2023_37286_MOESM5_ESM.xlsx-GOBP_HFNonly_Fch_1_25-Unnamed_20
Caption: differentially expressed (DE) between day and night in all groups (Fig. 3a, Supplementary Data **2**)  Supplementary Data 2
Genes (13): APP DAP IL18 PRKAA1 FBXO22 NUP205 LRP5 LCN2 ACTN4 JAG1 PHIP ADH4 APPL1

Column: 41467_2023_37286_MOESM5_ESM.xlsx-GOBP_HFNonly_Fch_1_25-Unnamed_21
Caption: differentially expressed (DE) between day and night in all groups (Fig. 3a, Supplementary Data **2**)  Supplementary Data 2
Genes (14): CD36 SRF CASTOR2 CRAT CEBPE NPNT SREBF1 NNT DAP G6PC1 PHIP SNX12 MGLL SFPQ

Column: 41467_2023_37286_MOESM5_ESM.xlsx-GOBP_HFNonly_Fch_1_25-Unnamed_22
Caption: differentially expressed (DE) between day and night in all groups (Fig. 3a, Supplementary Data **2**)  Supplementary Data 2
Genes (14): SREBF2 AVPR1A CRAT FOXO3 SLC1A2 THOC5 NFE2L1 APPL1 S1PR1 LRP5 DAP CIDEA CBR4 SAMTOR

Column: 41467_2023_37286_MOESM5_ESM.xlsx-GOBP_HFNonly_Fch_1_25-Unnamed_23
Caption: differentially expressed (DE) between day and night in all groups (Fig. 3a, Supplementary Data **2**)  Supplementary Data 2
Genes (14): IFIH1 CBR4 IL4R HACD2 POR LARP1 SREBF2 U2AF2 FUS JAG1 SRSF6 RNF144B IL18 TAB2

Column: 41467_2023_37286_MOESM5_ESM.xlsx-GOBP_HFNonly_Fch_1_25-Unnamed_24
Caption: differentially expressed (DE) between day and night in all groups (Fig. 3a, Supplementary Data **2**)  Supplementary Data 2
Genes (13): PHIP NFE2L1 IMPACT UBXN2A NPAS2 SRSF6 FADS2 APPL1 HACD2 G6PC1 RSAD2 LPIN2 IER5

Column: 41467_2023_37286_MOESM5_ESM.xlsx-GOBP_HFNonly_Fch_1_25-Unnamed_25
Caption: differentially expressed (DE) between day and night in all groups (Fig. 3a, Supplementary Data **2**)  Supplementary Data 2
Genes (14): LPIN2 SREBF2 FBXO22 CEBPE FADS2 LSM14A IFIH1 LARP1 ACTN4 MRTFB ATF6B ACOT1 SFPQ UHMK1

Column: 41467_2023_37286_MOESM5_ESM.xlsx-GOBP_HFNonly_Fch_1_25-Unnamed_26
Caption: differentially expressed (DE) between day and night in all groups (Fig. 3a, Supplementary Data **2**)  Supplementary Data 2
Genes (14): ATP5MC2 ATP6V0A2 S1PR1 KRAS THOC5 SFPQ POR DDX21 CAPN2 MDM2 ACOT1 GPI DAP JAG1

Column: 41467_2023_37286_MOESM5_ESM.xlsx-GOBP_HFNonly_Fch_1_25-Unnamed_27
Caption: differentially expressed (DE) between day and night in all groups (Fig. 3a, Supplementary Data **2**)  Supplementary Data 2
Genes (15): HSD17B10 FUS GPI CASTOR2 MDM2 SAMTOR ERCC3 LRP5 PHIP G6PC1 TRAF3 LDHD NNT SNX3 ANXA5

Column: 41467_2023_37286_MOESM5_ESM.xlsx-GOBP_HFNonly_Fch_1_25-Unnamed_28
Caption: differentially expressed (DE) between day and night in all groups (Fig. 3a, Supplementary Data **2**)  Supplementary Data 2
Genes (15): PHIP NNT IER5 NUP205 ADAM17 SRF TAB2 SLC2A1 ANXA5 SERINC3 SNX12 CEBPE NAPEPLD MRS2 SPTLC2

Column: 41467_2023_37286_MOESM5_ESM.xlsx-GOBP_HFNonly_Fch_1_25-Unnamed_29
Caption: differentially expressed (DE) between day and night in all groups (Fig. 3a, Supplementary Data **2**)  Supplementary Data 2
Genes (16): FOXO3 GRN TAB2 CEBPE SLC5A6 IFIH1 RPS3A ATF6B CIDEA FUS NAPEPLD SLC1A2 SLC2A1 MID1 SRSF6 SREBF2

Column: 41467_2023_37286_MOESM5_ESM.xlsx-GOBP_HFNonly_Fch_1_25-Unnamed_30
Caption: differentially expressed (DE) between day and night in all groups (Fig. 3a, Supplementary Data **2**)  Supplementary Data 2
Genes (14): B3GAT3 KDSR LARP1 SRSF6 BTD RNF144B IER5 MTAP AGPAT2 MRTFB RSAD2 IFIH1 ANXA5 KITLG

Column: 41467_2023_37286_MOESM5_ESM.xlsx-GOBP_HFNonly_Fch_1_25-Unnamed_31
Caption: differentially expressed (DE) between day and night in all groups (Fig. 3a, Supplementary Data **2**)  Supplementary Data 2
Genes (15): RSAD2 ATF6B PHIP ZFAND2A ZNF106 ARFGAP3 RPS3A LSM14A PIGU TP53INP2 MTAP SPTLC2 ADH4 GPI AKR1C3

Column: 41467_2023_37286_MOESM5_ESM.xlsx-GOBP_HFNonly_Fch_1_25-Unnamed_32
Caption: differentially expressed (DE) between day and night in all groups (Fig. 3a, Supplementary Data **2**)  Supplementary Data 2
Genes (15): DNAJC19 AGPAT2 ERCC3 NADK ACP6 CCR5 GNPNAT1 DIS3 LDHD CEBPE KDSR GNPAT TP53INP2 GNA14 LSM14A

Column: 41467_2023_37286_MOESM5_ESM.xlsx-GOBP_HFNonly_Fch_1_25-Unnamed_33
Caption: differentially expressed (DE) between day and night in all groups (Fig. 3a, Supplementary Data **2**)  Supplementary Data 2
Genes (14): SEC23B ADH4 NFATC3 CCR5 ETNK1 KRAS ERCC3 SPON2 AQP8 IL4R JAG1 SQLE EXOC8 MRS2

Column: 41467_2023_37286_MOESM5_ESM.xlsx-GOBP_HFNonly_Fch_1_25-Unnamed_34
Caption: differentially expressed (DE) between day and night in all groups (Fig. 3a, Supplementary Data **2**)  Supplementary Data 2
Genes (14): ACTN4 NFATC3 SLC2A1 TRAF3 ENPP4 MED13 DNAJC18 UBXN2A WDR6 ALG12 CXCL2 SLC5A6 LEPROTL1 DHCR7

Column: 41467_2023_37286_MOESM5_ESM.xlsx-GOBP_HFNonly_Fch_1_25-Unnamed_35
Caption: differentially expressed (DE) between day and night in all groups (Fig. 3a, Supplementary Data **2**)  Supplementary Data 2
Genes (12): PLPP5 BTD SPON2 CDC34 NPAS2 SKI NPNT MED13 FUNDC1 RPL36 GRN NADK

Column: 41467_2023_37286_MOESM5_ESM.xlsx-GOBP_HFNonly_Fch_1_25-Unnamed_36
Caption: differentially expressed (DE) between day and night in all groups (Fig. 3a, Supplementary Data **2**)  Supplementary Data 2
Genes (13): ERO1B MTA2 MT1X S1PR1 CAPN2 ATP6V0A2 SKI SLC3A2 MID1 TGM2 RNF125 LCN2 RPS20

Column: 41467_2023_37286_MOESM5_ESM.xlsx-GOBP_HFNonly_Fch_1_25-Unnamed_37
Caption: differentially expressed (DE) between day and night in all groups (Fig. 3a, Supplementary Data **2**)  Supplementary Data 2
Genes (12): CIDEA ZNF106 SEC14L1 ARL6IP5 CASTOR2 MRTFB AP2A2 PTPN9 GRN OMD SENP2 MTA2

Column: 41467_2023_37286_MOESM5_ESM.xlsx-GOBP_HFNonly_Fch_1_25-Unnamed_38
Caption: differentially expressed (DE) between day and night in all groups (Fig. 3a, Supplementary Data **2**)  Supplementary Data 2
Genes (12): PLVAP POLR3B RNF125 ATAD2 PIGU RAD9A SEC23IP GNA14 TP53INP2 SLC1A2 SENP2 GUSB

Column: 41467_2023_37286_MOESM5_ESM.xlsx-GOBP_HFNonly_Fch_1_25-Unnamed_39
Caption: differentially expressed (DE) between day and night in all groups (Fig. 3a, Supplementary Data **2**)  Supplementary Data 2
Genes (12): SEC14L1 ATAD2 TIAM2 ACP6 ERCC3 CCR5 NFIC AQP8 ST3GAL1 COMMD7 VPS13A DDX21

Column: 41467_2023_37286_MOESM5_ESM.xlsx-GOBP_HFNonly_Fch_1_25-Unnamed_40
Caption: differentially expressed (DE) between day and night in all groups (Fig. 3a, Supplementary Data **2**)  Supplementary Data 2
Genes (11): NFIC GNPAT IFT22 IDH3B ETNK1 LMO7 KITLG POLR3B SAV1 CXCL2 NFATC3

Column: 41467_2023_37286_MOESM5_ESM.xlsx-GOBP_HFNonly_Fch_1_25-Unnamed_41
Caption: differentially expressed (DE) between day and night in all groups (Fig. 3a, Supplementary Data **2**)  Supplementary Data 2
Genes (11): FMO2 RBPMS MED13 SLC2A1 SPON2 ALG12 LMO7 H2AX ORM2 GGA2 ARHGAP10

Column: 41467_2023_37286_MOESM5_ESM.xlsx-GOBP_HFNonly_Fch_1_25-Unnamed_42
Caption: differentially expressed (DE) between day and night in all groups (Fig. 3a, Supplementary Data **2**)  Supplementary Data 2
Genes (10): SKI ATP6V0A2 RBPMS SULF2 PLPP5 ARHGEF18 F9 CARMIL1 HEATR1 TGM2

Column: 41467_2023_37286_MOESM5_ESM.xlsx-GOBP_HFNonly_Fch_1_25-Unnamed_43
Caption: differentially expressed (DE) between day and night in all groups (Fig. 3a, Supplementary Data **2**)  Supplementary Data 2
Genes (10): TRAPPC10 HEATR1 ZNF106 MTA2 IQSEC1 STK40 PPM1K WDR75 TIAM2 ARL6IP5

Column: 41467_2023_37286_MOESM5_ESM.xlsx-GOBP_HFNonly_Fch_1_25-Unnamed_44
Caption: differentially expressed (DE) between day and night in all groups (Fig. 3a, Supplementary Data **2**)  Supplementary Data 2
Genes (10): TUBA1C GNA14 NAPEPLD RAD9A NAA38 WDR75 PPP1R9A ACBD3 U2AF2 SENP2

Column: 41467_2023_37286_MOESM5_ESM.xlsx-GOBP_HFNonly_Fch_1_25-Unnamed_45
Caption: differentially expressed (DE) between day and night in all groups (Fig. 3a, Supplementary Data **2**)  Supplementary Data 2
Genes (8): TOB1 ATAD2 HEATR5A LDAH AQP8 WRNIP1 SREBF2 TWF1

Column: 41467_2023_37286_MOESM5_ESM.xlsx-GOBP_HFNonly_Fch_1_25-Unnamed_46
Caption: differentially expressed (DE) between day and night in all groups (Fig. 3a, Supplementary Data **2**)  Supplementary Data 2
Genes (6): NEK6 H2AX ADAM17 NFIC ATP11C AGPAT2

Column: 41467_2023_37286_MOESM7_ESM.xlsx-ZT18_GO_BP_SD-HFN_vs_HF-HFN-Unnamed_9
Caption: genes DE exclusively in the HF group. f, g Circadian protein expression of AKT, p-AKT(S**4**)  Supplementary Data 4
Genes (7): TMED10 RAB7A CD59 PSEN1 GUSB APP RAB1B

Column: 41467_2023_37286_MOESM7_ESM.xlsx-ZT18_GO_BP_SD-HFN_vs_HF-HFN-Unnamed_10
Caption: genes DE exclusively in the HF group. f, g Circadian protein expression of AKT, p-AKT(S**4**)  Supplementary Data 4
Genes (7): NUP98 RAB1B PRSS3 RAB7A CD59 TMED10 PSEN1

Column: 41467_2023_37286_MOESM7_ESM.xlsx-ZT18_GO_BP_SD-HFN_vs_HF-HFN-Unnamed_11
Caption: genes DE exclusively in the HF group. f, g Circadian protein expression of AKT, p-AKT(S**4**)  Supplementary Data 4
Genes (7): TMED10 APP GOSR2 RAB1B NUP205 RAB10 PSEN1

Column: 41467_2023_37286_MOESM7_ESM.xlsx-ZT18_GO_BP_SD-HFN_vs_HF-HFN-Unnamed_12
Caption: genes DE exclusively in the HF group. f, g Circadian protein expression of AKT, p-AKT(S**4**)  Supplementary Data 4
Genes (8): GOSR2 TIMP3 RAB10 TRAPPC2L APP ABCD1 NUP98 RAB6A

Column: 41467_2023_37286_MOESM7_ESM.xlsx-ZT18_GO_BP_SD-HFN_vs_HF-HFN-Unnamed_13
Caption: genes DE exclusively in the HF group. f, g Circadian protein expression of AKT, p-AKT(S**4**)  Supplementary Data 4
Genes (8): TIMP3 TRAPPC2L SURF4 CRAT RAB6A NUP205 CD59 ARFGAP3

Column: 41467_2023_37286_MOESM7_ESM.xlsx-ZT18_GO_BP_SD-HFN_vs_HF-HFN-Unnamed_14
Caption: genes DE exclusively in the HF group. f, g Circadian protein expression of AKT, p-AKT(S**4**)  Supplementary Data 4
Genes (9): VPS28 SURF4 CD59 GUSB ARFGAP3 RAB7A ABCD1 ARF4 TMED10

Column: 41467_2023_37286_MOESM7_ESM.xlsx-ZT18_GO_BP_SD-HFN_vs_HF-HFN-Unnamed_15
Caption: genes DE exclusively in the HF group. f, g Circadian protein expression of AKT, p-AKT(S**4**)  Supplementary Data 4
Genes (8): SLC2A4 PRSS3 NUP98 TMED10 FHIT GOSR2 RAB10 YIF1A

Column: 41467_2023_37286_MOESM7_ESM.xlsx-ZT18_GO_BP_SD-HFN_vs_HF-HFN-Unnamed_16
Caption: genes DE exclusively in the HF group. f, g Circadian protein expression of AKT, p-AKT(S**4**)  Supplementary Data 4
Genes (8): NUP205 SLC10A7 RAB6A RAB8A DCTN5 TRAPPC2L RAB1B RAC1

Column: 41467_2023_37286_MOESM7_ESM.xlsx-ZT18_GO_BP_SD-HFN_vs_HF-HFN-Unnamed_17
Caption: genes DE exclusively in the HF group. f, g Circadian protein expression of AKT, p-AKT(S**4**)  Supplementary Data 4
Genes (7): LCN2 GOSR2 ABCD1 VPS28 ARFGAP3 SURF4 CRAT

Column: 41467_2023_37286_MOESM7_ESM.xlsx-ZT18_GO_BP_SD-HFN_vs_HF-HFN-Unnamed_18
Caption: genes DE exclusively in the HF group. f, g Circadian protein expression of AKT, p-AKT(S**4**)  Supplementary Data 4
Genes (7): SERINC3 SERPINA3 AQP11 FHIT GUSB ARF4 TRAPPC2L

Column: 41467_2023_37286_MOESM7_ESM.xlsx-ZT18_GO_BP_SD-HFN_vs_HF-HFN-Unnamed_19
Caption: genes DE exclusively in the HF group. f, g Circadian protein expression of AKT, p-AKT(S**4**)  Supplementary Data 4
Genes (6): ERLIN2 PRSS3 YIF1A PAM16 ARFGAP3 ORM2

Column: 41467_2023_37286_MOESM7_ESM.xlsx-ZT18_GO_BP_SD-HFN_vs_HF-HFN-Unnamed_20
Caption: genes DE exclusively in the HF group. f, g Circadian protein expression of AKT, p-AKT(S**4**)  Supplementary Data 4
Genes (6): MYD88 ARF4 SERPINB6 IDS DCTN5 RAC1

Column: 41467_2023_37286_MOESM7_ESM.xlsx-ZT18_GO_BP_SD-HFN_vs_HF-HFN-Unnamed_21
Caption: genes DE exclusively in the HF group. f, g Circadian protein expression of AKT, p-AKT(S**4**)  Supplementary Data 4
Genes (6): SLC10A7 USP25 YIF1A YPEL5 BSG LCN2

Column: 41467_2023_37286_MOESM7_ESM.xlsx-ZT18_GO_BP_SD-HFN_vs_HF-HFN-Unnamed_22
Caption: genes DE exclusively in the HF group. f, g Circadian protein expression of AKT, p-AKT(S**4**)  Supplementary Data 4
Genes (6): ALDH8A1 SCAMP2 DCTN5 SERPINA3 TMED10 AGAP2

Column: 41467_2023_37286_MOESM7_ESM.xlsx-ZT18_Pathways_SD-HFN_vs_HF-HFN-Unnamed_9
Caption: genes DE exclusively in the HF group. f, g Circadian protein expression of AKT, p-AKT(S**4**)  Supplementary Data 4
Genes (6): TUBB2B H3C11 CD59 RAC1 RAB7A DCTN5

Column: 41467_2023_37286_MOESM7_ESM.xlsx-ZT18_Pathways_SD-HFN_vs_HF-HFN-Unnamed_10
Caption: genes DE exclusively in the HF group. f, g Circadian protein expression of AKT, p-AKT(S**4**)  Supplementary Data 4
Genes (6): SERPINA3 DCTN5 H3C12 RAB1B RAB7A APP

Column: 41467_2023_37286_MOESM7_ESM.xlsx-ZT18_Pathways_SD-HFN_vs_HF-HFN-Unnamed_11
Caption: genes DE exclusively in the HF group. f, g Circadian protein expression of AKT, p-AKT(S**4**)  Supplementary Data 4
Genes (6): RAB1B CD59 ORM2 TMED10 APP DCTN5

Column: 41467_2023_37286_MOESM7_ESM.xlsx-ZT18_Pathways_SD-HFN_vs_HF-HFN-Unnamed_12
Caption: genes DE exclusively in the HF group. f, g Circadian protein expression of AKT, p-AKT(S**4**)  Supplementary Data 4
Genes (6): SERPINB6 ARF4 NUP98 RAB6A TMED10 VPS28

Column: 41467_2023_37286_MOESM7_ESM.xlsx-ZT18_Pathways_SD-HFN_vs_HF-HFN-Unnamed_13
Caption: genes DE exclusively in the HF group. f, g Circadian protein expression of AKT, p-AKT(S**4**)  Supplementary Data 4
Genes (6): NUP205 ARFGAP3 PSEN1 SURF4 ARF4 APP

Column: 41467_2023_37286_MOESM7_ESM.xlsx-ZT18_Pathways_SD-HFN_vs_HF-HFN-Unnamed_14
Caption: genes DE exclusively in the HF group. f, g Circadian protein expression of AKT, p-AKT(S**4**)  Supplementary Data 4
Genes (7): RAB10 GOSR2 ARFGAP3 CDK4 RAB6A GUSB PPP2R1A

Column: 41467_2023_37286_MOESM7_ESM.xlsx-ZT18_Pathways_SD-HFN_vs_HF-HFN-Unnamed_15
Caption: genes DE exclusively in the HF group. f, g Circadian protein expression of AKT, p-AKT(S**4**)  Supplementary Data 4
Genes (7): RAB6A FAU TUBB2B GOSR2 PRKACB SURF4 PPP2R1A

Column: 41467_2023_37286_MOESM7_ESM.xlsx-ZT18_Pathways_SD-HFN_vs_HF-HFN-Unnamed_16
Caption: genes DE exclusively in the HF group. f, g Circadian protein expression of AKT, p-AKT(S**4**)  Supplementary Data 4
Genes (6): VPS28 PRKACB H3C11 SURF4 TRAPPC2L RPS20

Column: 41467_2023_37286_MOESM7_ESM.xlsx-ZT18_Pathways_SD-HFN_vs_HF-HFN-Unnamed_17
Caption: genes DE exclusively in the HF group. f, g Circadian protein expression of AKT, p-AKT(S**4**)  Supplementary Data 4
Genes (5): MYD88 POT1 DCTN5 FUT8 H3C12
